Paper: PMC8160608
Source: Rummagene, which extracts columns of genes from supplementary tables. Genes are given as human symbols even where the study used another organism, and not in the table's order.

Column: biomolecules-11-00765.nxml--TRP
Caption: useful as diagnostic, prognostic, and therapeutic markers in the clinical management of haematological malignancies (**Table 3**)  Expression and functions of TRP channels in leukaemia and lymphoma patientsTRPC3TRPM2TRPV4TRPC1TRPM8TRPM4
Genes (6): TRPC1, TRPC3, TRPV4, TRPM4, TRPM8, TRPM2
